Source: Rummagene, which extracts columns of genes from supplementary tables. Genes are given as human symbols even where the study used another organism, and not in the table's order.

Genes (13): SDC3 SDC2 AGRN GPC6 GPC5 GPC2 SDC1 COL18A1 SDC4 GPC1 GPC3 GPC4 HSPG2
Column: ebc-68-ebc20240106.nxml-Table_1-Gene

Genes (11): SLC10A7 B4GALT7 SLC26A2 B3GAT3 SLC35A2 XYLT1 FAM20B XYLT2 CANT1 SLC35A3 B3GALT6
Column: ebc-68-ebc20240106.nxml-Table_2-Gene

Genes (11): GLCE EXTL3 EXT2 HS2ST1 HPSE SULF1 NDST1 EXT1 EXTL2 HS6ST1 SULF2
Column: ebc-68-ebc20240106.nxml-Table_3-Gene

Genes (14): NDST3 HS3ST5 HS6ST3 EXTL1 HS3ST3A1 NDST2 HS3ST1 NDST4 HS3ST6 HS3ST2 HPSE2 HS3ST3B1 HS3ST4 HS6ST2
Column: ebc-68-ebc20240106.nxml-Table_4-Gene

Paper: PMC11625870
